Paper: PMC7569205
Source: Rummagene, which extracts columns of genes from supplementary tables. Genes are given as human symbols even where the study used another organism, and not in the table's order.

Column: bsr-40-bsr20202603.nxml--Unnamed_0
Caption: two kinase targets of cGAS-STING pathway members via the LinkedOmics database. As shown in **Table 2**  The kinase target networks of cGAS-STING pathway members in HCC (LinkedOmics)XRCC5IRF3TRIM21IFI16STAT6NLRC3DDX41TBK1XRCC6TREX1PRKDCTMEM173
Genes (7): DDX41, IFI16, NLRC3, PRKDC, TREX1, TRIM21, XRCC6

Column: bsr-40-bsr20202603.nxml--cGAS-STING_pathway
Genes (12): DDX41, IFI16, IRF3, NLRC3, PRKDC, STAT6, STING1, TBK1, TREX1, TRIM21, XRCC5, XRCC6
